Source: Rummagene, which extracts columns of genes from supplementary tables. Genes are given as human symbols even where the study used another organism, and not in the table's order.

Genes (6): KIF18A, CCNB1, NDC80, CENPE, MAD2L1, BUB1B
Column: tcr-08-04-1188.nxml--Datasets
Caption: behavior of mitotic cell division and showed an up-regulated expression level in NSCLC tissue (**Table S4**)  The logFC and P adjust of six hub genes in the datasetsLogFCBUB1BCCNB1CENPEKIF18AMAD2L1NDC80

Paper: PMC8797769
